Gene lists read by software from the paper's tables and supplementary files (Rummagene). Names were converted to human gene symbols, whatever the organism studied; row order is not kept.

Genes (94): ALOX12, SERPINE1, CYP19A1, ANPEP, PRKCZ, CXCR2, CDK4, ESR1, HDAC1, DRD2, CHEK1, ELANE, SIGMAR1, MAOB, MET, QPCT, KDR, CLK1, DHODH, RAF1, MPEG1, GRM4, TYR, NOX4, PLAA, CDC25A, AURKA, MMP7, MAP2K1, APP, NPY5R, MMP3, CXCR1, FLT3, BCHE, HDAC6, PDK1, UPP1, AKR1B1, CDC25C, PLA2G7, BACE1, BCL2L1, MMP8, GUSB, ADORA2B, RET, ABCG2, ADAM17, PDE5A, BCL2, ESR2, DRD3, CDK2, PTK2B, DNM1, EPHB4, ALOX15, TNKS, HSD17B2, MMP9, PARP1, ADORA1, TNKS2, DYRK1B, ALPG, YWHAG, EIF2AK2, MMP14, HDAC8, CDC25B, CDK1, TRPM8, MMP12, MMP13, ILK, CA14, MMP2, GCGR, MAOA, PIK3CG, KDM1A, JAK3, HSD17B1, GRK2, DRD1, CA7, EGFR, MMP1, BRAF, DYRK1A, SHBG, IMPDH2, HSD11B1
Column: 8838031.f5.xlsx-Penicilactone_B-Unnamed_3

Genes (98): SUMO1, HSP90AB1, PIK3CD, ADORA1, KCNMA1, SLC9A1, EGLN1, MYLK, PIM3, GRM5, HTR1A, MAPKAPK2, HRH4, CDC25A, ALK, BRAF, KIT, MELK, ALDH2, ADORA2A, CDK2, ERN1, PLA2G7, ABAT, RPS6KA1, DAO, MCL1, HDAC5, TERT, ALPG, HSD17B1, ENPP2, APP, PRKDC, GRM4, HSP90AA1, DUSP3, PFKFB3, EGFR, MET, CSNK1G1, EPHB4, ELANE, MAPK14, GUSB, CDK4, MTOR, PI4KB, SOAT2, CDK1, VCP, PDK1, AURKA, ADORA2B, GSTA1, FLT3, KDR, GSK3A, BMP1, RET, FLT1, ROCK1, EZR, EEF2K, ASF1A, CA1, PPARG, PLK1, MIF, HDAC9, WEE1, RPS6KB1, GSK3B, GCK, CA2, PLAA, CHEK1, PIM1, MAPK8, ECE1, FGFR1, ANPEP, NOX4, TRPV1, ABCG2, AURKB, PIK3CA, HSD17B3, PIK3CG, MARK1, HDAC7, BCHE, EPHX2, HCK, ALPL, RAF1, PIK3CB, PIM2
Column: 8838031.f5.xlsx-Penicillimide-Unnamed_3

Genes (97): PIK3CA, ILK, ERN1, MYLK, ADORA3, TUBB1, NISCH, MMP9, MMP8, ECE1, ADAM17, KCNMA1, MAP2K1, PDE5A, FLT3, HDAC9, PDK1, SGK1, EGFR, ALOX12, MMP16, DYRK1B, MMP1, PIM3, MME, ABCG2, DNM1, MMP7, PIK3CG, EIF2AK2, PDE4D, TNKS, ADAM9, CLK1, MAPK8, HDAC7, PLA2G7, DRD5, HCRTR1, FLT4, HCRTR2, PIM2, PDE4C, GRM5, DUSP3, TAS2R31, MCL1, MMP3, ADORA1, PTGES, PARP1, GUSB, PIK3CD, GCGR, DRD4, PDGFRB, EEF2K, ADAM10, HDAC5, HDAC4, PRKDC, UPP1, F3, MMP12, DRD2, ANPEP, CDK2, TNKS2, TTR, GSK3B, ABL1, ADRA2B, PDE4B, XIAP, MMP13, PPIA, PTGS1, KDM1A, CHRNA7, CDK1, QDPR, OPRD1, ADRA2A, MTOR, KDR, ADORA2A, NEK1, NOTUM, PIK3CB, HCK, CDK4, TRPM8, HSP90AB1, DRD1, PDGFRA, PDE4A, CHEK1
Column: 8838031.f5.xlsx-Penicillisocoumarin_A-Unnamed_3

Paper: PMC12339158
